Paper: PMC11379802
Gene lists read by software from the paper's tables and supplementary files (Rummagene). Names were converted to human gene symbols, whatever the organism studied; row order is not kept.

Column: 41419_2024_7048_MOESM2_ESM.pdf-4-STAMBP
Genes (5): BRCC3 STAMBPL1 PSMD14 EIF3H COPS5
